Source: Rummagene, which extracts columns of genes from supplementary tables. Genes are given as human symbols even where the study used another organism, and not in the table's order.

Genes (10): HGSNAT, TPP1, SGSH, NAGLU, GBA1, GUSB, CTSD, GNS, IDUA, IDS
Column: JIMD-48-0.nxml-TABLE_1-Gene

Paper: PMC11739831
